Gene lists read by software from the paper's tables and supplementary files (Rummagene). Names were converted to human gene symbols, whatever the organism studied; row order is not kept.

Genes (14): CCL4, CCR7, CD14, CD19, CD27, CD38, CD4, CD8A, FAS, HAVCR2, IL2, IL7R, KLRC1, TNF
Column: DataSheet1.pdf-14-Antibody

Paper: PMC11385311
